Paper: PMC12580816
Source: Rummagene, which extracts columns of genes from supplementary tables. Genes are given as human symbols even where the study used another organism, and not in the table's order.

Column: can-24-4391_supplementary_data_suppsd.docx-3-Primer_name; can-24-4391_supplementary_table_s3_suppst3.docx-1-Primer_name
Genes (26): EDN1, IL1A, IL10, IBSP, MMP9, PTHLH, LIF, OSTF1, MMP2, TNFRSF11B, TGFA, IL6, SPP1, SLC7A11, TNF, S100A4, TGFB1, IL11, IL4, IL1B, CCL2, LGALS3, BMP4, CCN2, EGF, TNFSF11
